Paper: PMC11272765
Source: Rummagene, which extracts columns of genes from supplementary tables. Genes are given as human symbols even where the study used another organism, and not in the table's order.

Column: 40643_2024_Article_792.nxml-Table_2-Gene
Genes (8): AQP3 FLG IL4 IL6 JAK1 SOCS1 STAT1 STAT3
